Source: Rummagene, which extracts columns of genes from supplementary tables. Genes are given as human symbols even where the study used another organism, and not in the table's order.

Genes (11): GCA GAA TAT AGT QPCT SERPINA1 GLS GUCY2C GGCT GGT1 GLYAT
Column: v1.xml-Table_3-Unnamed_11

Paper: PMC4040346
